Paper: PMC11061608
Gene lists read by software from the paper's tables and supplementary files (Rummagene). Names were converted to human gene symbols, whatever the organism studied; row order is not kept.

Column: ccr-23-2360_supplementary_table_s7_suppst7.xlsx-S_Table_6-Supplementary_Table_S7_26_mutated_genes_unique_to_SCLC-Y_cell_lines
Genes (26): TCHH, SLC39A12, PLXNC1, ANKRD30B, SMARCA4, MYH8, MUC19, KRT20, RELN, PRCP, LYST, LAMA1, PKHD1L1, KCNH8, LRP2, PEX5L, EP400, NAV3, MUC17, NPR1, PCDH15, CNTNAP4, VPS13D, KCNT2, FSIP2, CSMD1
